Paper: PMC10070232
Source: Rummagene, which extracts columns of genes from supplementary tables. Genes are given as human symbols even where the study used another organism, and not in the table's order.

Column: 12015_2022_10471_MOESM1_ESM.docx-2-Antigen
Caption: antibodies used for cytometry including clone, conjugate, and catalogue number is provided in STable **1**  Supplementary file1 (DOCX 1352 KB)
Genes (8): NT5E, ANPEP, CD34, THY1, PECAM1, CD80, CD44, MCAM
